Paper: PMC6689662
Source: Rummagene, which extracts columns of genes from supplementary tables. Genes are given as human symbols even where the study used another organism, and not in the table's order.

Column: pgpm-12-155.nxml--Unnamed_0
Genes (7): CTSG, DRD2, HTR2A, HTR2C, LEP, LEPR, TEAD1
